Paper: PMC9325682
Gene lists read by software from the paper's tables and supplementary files (Rummagene). Names were converted to human gene symbols, whatever the organism studied; row order is not kept.

Column: 43018_2022_391_MOESM4_ESM.xlsx-Figure_3e-Unnamed_0
Genes (70): TTN, CCND2, HLA-DRB1, SYNGR2, RGS1, EOMES, MCM5, HLA-DQB1, FABP5, PMAIP1, CD82, HLA-DQA2, ICOS, CCL5, CTLA4, TOX2, TNFRSF1B, FAM3C, RGS2, CMC1, PRF1, ENC1, SLA, NAMPT, RASSF4, ACTB, DUSP4, CCL3, CD8B2, PDCD1, PTMS, HLA-DPB1, PRRG4, CD200R1, ITM2A, SNX9, GZMK, CCL4, BHLHE40, CD27, IL21R, TSC22D1, HLA-DPA1, VCAM1, SPATS2L, LAG3, SMC4, SEMA4A, HLA-DMA, CD38, CD74, HAVCR2, FXYD2, HLA-DRB5, STX11, PIM3, NKG7, TNFRSF9, CRTAM, FASLG, HMOX1, CSF1, CCL4L2, HLA-DQA1, HNRNPLL, BPGM, TIGIT, HLA-DRA, GALM, UCP2

Column: 43018_2022_391_MOESM9_ESM.xlsx-Extended_Data_Fig4c-ITGAE
Genes (5): HSP90AA1, JMJD4, KDM6B, SETBP1, ASXL1
